Paper: PMC11657641
Gene lists read by software from the paper's tables and supplementary files (Rummagene). Names were converted to human gene symbols, whatever the organism studied; row order is not kept.

Column: 12911_2024_2784_MOESM1_ESM.docx-0-Genes
Genes (18): NF2, GBA1, MEN1, RB1, CFTR, OTC, HNF1A, WT1, GAA, MUTYH, HBB, STK11, GLA, ASPA, COL3A1, RET, BTD, ATP7B
